Paper: PMC6240145 (part 15 of 16)
Gene lists read by software from the paper's tables and supplementary files (Rummagene). Names were converted to human gene symbols, whatever the organism studied; row order is not kept.

Column: EC-18-0329-s002.xlsx-OB_miRNA_targets-Unnamed_84
Caption: Supporting Data 1
Genes (1414): CAPN2, PDCD1LG2, MAP3K20, ZNF671, UBE3A, NAPEPLD, ZDHHC1, ARHGEF11, FSTL1, ZNF506, PCDHA3, GIMAP8, KLF11, RBM27, PGBD5, STK38, JAZF1, FOXJ2, ITCH, F2RL2, FMNL3, MARCHF7, CELF2, NEFH, PXDN, ELL2, PHC3, ZMYND11, SNX3, TRIM59, SERF1B, RBM28, PAPOLB, AMER2, CCL1, ZNF697, REV3L, THAP2, ZMAT3, ARHGAP5, KMT2A, GRIN3A, MBD5, TRIM8, BAG2, STXBP4, ATG2B, ATP12A, FBXO21, NKX6-1, TBC1D20, VPS53, ADAM22, ZBTB44, MTURN, G3BP1, LRIG1, CYP26B1, AGFG1, PON2, CBX5, VRK1, HMGA2, SEMA7A, YES1, SORL1, ZNF148, GABPB1, FBXO32, CEP43, NPAT, FOXP1, FBXL5, PUDP, LRRC55, SFT2D2, DOCK4, FOSL2, VIL1, AAK1, ABL2, NANOS1, DENND2A, TAOK1, CTDSPL2, CCDC50, SAR1B, DNAJC21, CITED2, RAPGEF5, RAB31, CDC5L, ENTPD5, SAMD12, KLF9, ACTR3, NFIB, PGP, GPR137C, TAOK3, SLC25A27, RC3H1, NUP35, EIF4G3, STAT3, TSC22D2, PPP2R2A, FIGN, FRMD6, PCDHA2, MIOS, ABAT, PTGFRN, MTO1, LMOD3, GOLGA7, C3orf38, IRAK4, KMT2C, MAPK8, USP37, SLC35E3, ADAM28, EIF4E3, ZNF827, PGM2L1, HIPK2, SOD2, FSD1L, OSM, PAWR, TIAM1, KCNE4, RRAGD, SPTBN1, SOX4, MAPK1IP1L, TMEM100, ZNF280B, MTPAP, MPZL2, STX16, PPARA, CAPN15, ARID4B, KLHL28, PCDHAC1, NTN4, KATNAL1, RPF2, TUSC3, ZNF800, GPR158, RNF145, SMAD6, SNTB2, FIBIN, GABRA1, RO60, CAAP1, HERC1, ZNF789, DPYD, ATP2B1, GRIA1, SIRT1, MAGT1, CCDC93, ARHGAP26, ETV1, RAB23, ZNF12, MIDN, RNF2, FAM9C, KIAA1191, ZFP91, FITM2, NAA25, SORBS2, ADSL, CORO2B, RGMB, SKIDA1, UBXN2A, MOSPD2, BBX, MZT1, DRD1, SCN2A, YTHDC1, USP46, FRMD4A, TNFRSF21, SOS1, L3MBTL1, LMCD1, DLGAP2, TOX3, PLSCR4, ZHX2, NFAT5, CAMTA1, ENPP5, CEP57, PPIP5K2, FBXO40, RIF1, ELK4, SPATS2, TMEM25, NIBAN1, TMUB2, TBC1D9, CENPQ, RBL2, SINHCAF, MGAT4A, RIMKLA, KRT23, NUAK1, OSBPL2, CAPRIN2, B3GALT2, ARHGAP31, WFS1, SMIM14, NXF1, CIP2A, TOPORS, RPGRIP1L, HECW2, CPEB3, MAPRE3, MOB1A, TET3, PCDHA12, RAB11FIP1, TMEM106B, NTRK2, MCL1, LAMP3, URI1, UPF3A, AHNAK, RBBP6, KAT2B, DPYSL2, CD69, FUBP1, GINM1, CR1, NCOA1, SRGAP3, SOBP, LANCL3, MAP3K2, DYNLT5, TNRC6A, BMPR2, ZBTB6, PKD2L1, VLDLR, AQR, PAIP1, ATE1, MFN2, ANKRD13C, PDGFD, LPGAT1, FNDC3A, PCDHA6, STC1, UBE2J1, ADAT2, PCDHA1, CXCL14, GNS, MSL1, BICRAL, PPP3R1, HAPSTR1, WASF3, FRRS1L, ZBTB21, ULK1, BTBD7, FAM219B, INSM1, VANGL1, ERI1, ZNF430, NOTCH2, DCAF8, OXR1, KANSL1L, OTUD1, GPCPD1, DEDD, GLO1, PCDHA13, SMAD2, LDLR, COL9A1, DMTF1, PRR14L, CHIC1, RIMS2, RAB8B, SLC17A7, LHX6, NOX4, TPD52, PKHD1, ZEB2, ANKIB1, GAB1, MMP2, RGMA, TRPS1, ALDH9A1, MRPL20, DAAM1, UBR5, SPECC1, GPR157, GRIN2B, TCF7L1, KCNH8, ABI2, CAMK2N1, EPHA4, TTC39C, KIRREL1, ZNF850, SMAD4, ONECUT2, CEP70, SIPA1L3, C2orf69, GPR6, NRBP1, GPC4, PCDHA8, COMMD6, UBXN7, TMEM192, LIMA1, FOXL2, LY75, ZFHX4, CNN1, PKN2, FURIN, UXS1, LPP, IQSEC2, SLC22A23, RND3, FRS2, KCNA1, ARHGEF10, RBM34, PCDHA7, PLEKHA3, ARHGEF18, PPP2CA, SACS, GJA1, ACAP2, GPR63, RBSN, AP1G1, TUSC2, CCDC102B, RPP14, LHX8, UNK, SNX25, MAPK9, GNB5, LUC7L3, SAR1A, RAB11A, UFD1, LSM8, ARL1, RAD21, WNK3, ARIH1, CROT, ZNF566, SEC22C, SUCO, SLC16A6, PCDHAC2, SPRED1, NBL1, TET2, NAA30, FGD5, SNX8, KMT5B, GOLGB1, SS18L1, TMPRSS11B, PHLPP2, SLC40A1, KCTD18, EPAS1, SH3PXD2A, TMEM127, FEM1C, ZBTB43, CDC42SE2, SLC2A4, CRK, CFAP92, PGBD2, TIMM17A, GALNT4, CEP97, TIMP3, TRPV6, GRM5, RUFY2, ELAVL1, SDCCAG8, MMP24, INO80D, BMP2, MORF4L1, GIMAP1, LYPD6, ARPP21, FASTK, USP33, MCUR1, MMS22L, TTL, PKD2, RAB3B, FAM222B, ATXN1L, PPM1A, SLC9A2, SERF1A, ZC3H12C, CXCL8, PDLIM5, SFR1, BCL11B, LEPR, APPBP2, BRWD1, KIF26B, RAPH1, F2RL3, SESN3, DNAJC10, KIAA0513, CHD9, SEC23A, DCUN1D3, SH2D5, SQSTM1, USP21, STK17B, GLIS3, DPY19L4, ZNF738, KCTD5, HSPA4L, POU6F1, USP6, SRGAP1, HNRNPR, GRIK4, KPNA3, PPP4R3B, RSRP1, FAM110C, SCN1A, SAMD10, PBX3, EIF2AK2, GREB1L, SLC16A9, B4GALT6, FNBP1L, C11orf87, MTMR3, TP53TG3D, KLHL20, FAM241A, GAREM1, FEM1B, GMFB, OCRL, JPT1, PAFAH1B2, SLC4A4, MFAP3L, DESI2, NCAPD2, RAB11FIP5, TIA1, TMEM170B, POU2F1, DNAL1, IPO7, ANP32E, VGLL3, WDR64, NTN1, KCNB1, HEG1, H2AJ, KPNA5, CHD5, RIMBP2, TMEM87A, ERO1B, PAK3, NUP58, USP24, NR3C1, ADAMTS9, MICU3, MAP7, ZNF484, MAK16, CRYBG3, RASA2, SMOC2, SLC24A2, AVL9, CALD1, ANKH, SMARCA5, MRTFB, HPS5, METTL14, GIT2, EFCAB14, ZBTB9, INTS6, DGKI, UBE2Q2, DUSP2, METAP1, EIF4E, RETREG3, TTPAL, ERICH3, NEO1, PPP1R21, FBXO41, FAM47E-STBD1, SIK2, GIPC2, IL6ST, NKIRAS1, RAPGEFL1, CEP126, U2SURP, RRAS2, NLRP3, USP32, STARD8, ARHGAP12, FAT4, ST6GALNAC3, DDHD1, THAP6, FBXL3, BRWD3, ATP11A, PTPDC1, SLC30A1, CYBRD1, RBM7, FOXJ3, ADGRB3, HSPA8, EEIG1, CNOT6L, NCAM1, FXR1, EIF5B, SELENOI, PRR15, PFN2, GOLM2, TXLNA, DGKE, SLC35F3, LRRC10, BPNT2, LUZP1, C9orf40, TRAPPC14, RFX3, ZBTB18, EIF2S1, ERC1, PLS1, CTSA, HMBOX1, RPS15A, ORMDL3, IQSEC1, MOSMO, NR4A3, YIPF4, MAP4K5, CFAP68, EIF3M, TMEM213, HOMER2, STARD4, NOL4L, DDIAS, OSR1, UBE2D3, NRIP1, TNRC6B, PAK5, BTBD10, AUNIP, CLOCK, POLQ, LCOR, AHCTF1, INPP5F, ROCK2, MRTFA, EPHA7, IRF1, JRKL, GNPAT, ZXDA, HYCC2, KIF3B, HOOK3, TMEM123, EBF1, EZH1, EMSY, PPP1R1C, DNM3, TMEM167A, ACER3, MAP3K5, ANO5, UNKL, OTULIN, NFATC2IP, E2F1, PIWIL2, DIP2A, RETREG2, PTPRD, RBM20, SERTAD2, CIT, FBXO48, SLC35E2B, DORIP1, LRP1B, ANKRD52, SMG1, LYSMD3, PANK3, HAS2, KIF5A, ETF1, CNKSR3, SENP1, FRK, PHACTR4, DERL2, ZNF704, CAPN7, ZNF684, ZMYM2, PWWP3B, ZDHHC21, TNKS2, NR2C1, SSX2IP, ZNF512B, CDC37L1, PNPLA4, UTP25, FRMD4B, TNFRSF10B, KLF10, KLF3, CCND1, SLAIN2, FAM199X, REL, H2BC15, AGGF1, DCBLD2, HCN1, SGTB, ZDHHC9, CHRNA7, CERS6, RNF150, PTGDR, IPO9, CC2D1A, SEMA5A, MKKS, BNIP3L, POPDC1, ELK3, ZNF791, STRIP1, DYRK2, BNIP2, CFLAR, RXFP1, NEMP2, IKBIP, MASTL, PKIA, TANC1, NOL8, PABPC5, SRSF12, YOD1, ZDHHC17, RGS7BP, ANKFY1, DCUN1D1, GLRA3, ITGB8, PPIG, PTPRT, PLAG1, ZBTB47, TP53INP1, ZFP3, SLC11A1, CACNA2D1, NCOA7, APPL1, MEMO1, SMOC1, BICC1, ZNF597, ZC3H6, RB1CC1, AREG, FGF4, SRSF6, SRCIN1, NDUFV3, ZNF2, F3, PPARGC1B, HS3ST5, PLCH1, RASA1, LPXN, RAB10, CMTR2, NEURL1B, ZNF724, TRIP10, KDM3B, TRIM3, CSRNP3, MOB1B, MDM4, RORA, CDCA7, TNRC6C, GPD2, AKAP11, CNOT12, CD274, KMO, CDC40, FAM120A, NETO2, PLIN1, ZNF367, CDK12, FLT1, NOL4, XRN1, CREB5, SIK1, NBEA, HNF4G, EGR2, ERGIC2, PTGER3, SLC16A10, TTF2, PRRG1, MBOAT2, RYBP, KCNJ6, GSTM2, ADAM10, PPP4R2, NEK9, GAN, GUCY1A2, DPH6, BTG3, VPS50, POU6F2, SOCS4, RPAP2, HDAC4, SHC4, SLC4A7, POC1B-GALNT4, NUFIP2, KCNK10, NR4A2, FBXO43, UBE3C, CEBPZOS, HABP4, PCDHA11, LMAN1, BTBD9, PBK, CARNMT1, RUBCN, PRKAR1A, TRIM37, YPEL2, UBE2W, ASF1A, BAMBI, XIRP2, SPATA7, RASGRF2, ARL4C, PPP1R3B, ELAVL2, TMX3, MAN1A2, TNFRSF9, ANKRD17, NHLRC3, DOCK5, BAHD1, ANXA4, ARMH3, TRMT9B, KIF5C, SLC8A1, EXT1, PRDM6, SLC25A36, ATG16L1, TMEM245, USP12, RLIM, PTGR2, PPP1R15B, DUSP8, EPHA5, TGFBR2, GMCL1, AJAP1, SCN8A, AFF2, ST8SIA2, CNOT7, WDR26, BCL2L2, KLHL2, TRDN, GBF1, SPOPL, ZFYVE9, TCF12, TRIP11, TXNIP, SIKE1, ABCA1, NPL, CLIP4, DMRTA2, VEZF1, PLD5, TMEM170A, RC3H2, ZBTB41, SEH1L, NABP1, PDGFRA, SMAD3, FAM135A, RFXAP, ACVR2A, ZBTB37, ELOA, DNAJB9, RBMX, EIF4E2, IGF2BP1, VKORC1L1, MKLN1, WDR36, ERBB4, KLHL15, TMEM154, PRKG1, SHPRH, RHOC, REST, PEAK1, GOLGA1, CYP2U1, SLC35D1, MARCHF8, MYCN, WIPF2, FAM177A1, ZBTB8B, GTF2I, KIF14, TXNDC15, SPAG16, ATXN7, ZNF320, REEP5, KMT2E, SP9, FAM53A, RABGAP1L, NEK10, RSF1, RGS17, HTR2A, KBTBD8, PSD3, CFL2, DGKH, NCR3LG1, SALL1, PSD, ADAMTS4, COA5, NFATC4, ESRRG, CAND1, FZD3, USP31, C2CD4A, IFIT5, C1orf21, TP73, USP28, RSBN1, RAB30, TEX15, AMMECR1, KCTD16, SDC2, SYAP1, BNC2, ARID4A, PEX5L, NPAS2, TENM4, ACSL4, SHOC2, GGNBP2, ZBTB38, PRR16, ZNF543, PLXDC2, PURA, BRMS1L, ST3GAL1, ADARB1, DAB2, STOX2, HDAC9, FOXP2, RAB27B, TRIM71, TMEM64, OCLN, TMEM182, MTF1, SLC16A12, LDLRAD4, TRIM36, ZBTB25, SULF1, ATL3, EIF5A2, SNX9, PIK3C3, WDR82, ZNF362, MAP3K1, VASH2, ATP2B2, L3MBTL3, PPP6R3, RUNX1, RAB22A, CNR1, GPR137B, MYT1L, ZNF239, SHTN1, WDR4, ZNF236, SLC41A1, ARMC8, FYCO1, MEGF9, SLC35F5, LONP2, REEP3, TMEM200C, LRCH1, USP3, MED13L, CREB1, MYNN, CNGB3, GOLGA6L4, TLCD4, ZSCAN20, KIAA1143, FCHO2, GAD2, QTMAN, CTSS, PTPRO, RBBP7, SKOR1, SNX30, FBXO28, MEX3D, ZNF618, ESR1, C16orf89, ARPP19, MKRN1, SLC45A4, CNTNAP2, LRRD1, PFKP, MTERF4, HLA-DPA1, ZFPM2, AQP4, CRY2, AFG2B, PARP6, TMED8, DPP8, CAMK2N2, STRBP, NOSTRIN, PRR27, TBCEL, EREG, RSL1D1, SCN3A, DRAM2, NEDD4L, KLHL27, CNTN3, UBE3B, CCNJ, PKNOX1, CEP192, OARD1, MALSU1, CSNK1G1, ZBTB33, MYO3B, APP, FOXF1, CABCOCO1, DPP4, DLGAP1, HDX, PARD6G, FAM169A, NUTM2F, CAPRIN1, UBE2B, SLC7A11, ASB4, PPP6C, PSMA2, PAG1, S1PR1, OR7D2, CRIPT, LRRC20, NTNG1, SMIM7, ZNF217, CPNE8, ZRANB1, LUC7L, BMP2K, FGD4, ATP7B, APBB2, TMCC1, COX8C, PAQR3, ANKRD50, LRRC58, IPMK, PLIN5, PRRG4, ALX4, DDX46, IFRD1, PTPN3, CHRM2, CCNT2, GJA3, MTFMT, SSH2, ELOVL6, DDX5, HIPK3, SCAI, CASP8, NHLRC2, STK33, ZNF532, PURB, ATAD2, CXCL6, NEGR1, ZNF680, SNX21, CNOT6, ATXN1, ACBD5, INPP4A, FJX1, UFSP2, MYO1D, MED13, CILK1, M6PR, USP9X, RACGAP1, AGFG2, UBE2K, HECTD2, TTC31, RGL1, PPM1G, MAP3K9, PCDH15, KCNK2, RASSF2, SLC24A5, ERO1A, RASGEF1A, SAMD8, IKZF4, KCNMB2, PCDHA5, RABEP1, EPX, UBE2D1, SFMBT1, AGTR2, TRIM66, MAML2, AFG1L, MED7, SERP1, DNAJC27, MPV17L, RNF11, EGLN1, MOG, TGOLN2, ATF2, MICB, IGSF10, PDPK1, KIF1B, CPEB4, GRAMD1A, ZBTB7A, FGL2, LGALSL, CCP110, TBC1D15, ARHGAP1, RASL11B, TSG101, DACT3, PXYLP1, FIGNL1, UNC80, MECP2, NCOA3, PAM, CNTLN, ATG7, TRIM13, AKTIP, PBLD, ACOT11, LHX9, SAMTOR, E2F5, RABGAP1, ABHD2, TCF4, FRYL, SCD5, UEVLD, SLC30A7, PTPN4, TLE4, EXPH5, TMEFF2, USP53, NCEH1, DENND6A, SH3GLB1, RNF217, IPO8, MYLIP, CCND2, PTDSS1, CNOT4, PHTF2, NPAS3, SKI, BCL2, NRIP3, FICD, WEE1, NHS, HNRNPU, SKIL, NPM1, WDR37, GALNT3, THBS2, MAPK1, USF3, DPYSL5, TNFAIP1, CRIM1, SIX1, PRKAR2B, PSMD12, CADM2, RORB, FAM117A, POLR3G, CSNK1A1, FBXO31, CSMD3, STX7, CCNG2, ZNF263, STYX, CCDC71L, ATP8B1, NEK7, OSBPL5, LBH, CLXN, TMEM38B, XRRA1, SSR1, ZNFX1, DMP1, ZNF100, PAFAH2, SAV1, SPTLC1, MRGPRX3, CSDE1, TMBIM6, PRKAA2, SLC6A5, SYT10, ARAP2, PHF6, PDE4DIP, SLC7A2, C18orf32, RBL1, JAK1, PAX6, ZNF207, RUNX3, C2CD2, GMEB1, LAPTM4A, USP44, MED28, PDZD11, SGIP1, GGCX, RNF6, ADAMTSL5, SUGT1, SAMD5, PTH, BRAF, PLAGL2, RNF13, ABCG2, RAPGEF4, RAP2C, HBP1, MINDY3, DENND5B, STRIP2, RNF128, API5, SOCS6, CCSER2, BCL2L11, PCDHA4, XPNPEP3, TMEM168, NUCKS1, TSHZ3, APCDD1, PRDM11, TRIM11, MAGI3, CLEC4D, MED17, ISM2, SLC44A5, SPTLC2, OTUD4, RAB5B, FAM135B, BMAL2, RPS6KA2, ZCCHC8, SLITRK3, TRPM3, ZFYVE26, ZNF84, SGMS1, PBRM1, PGAP1, CMBL, SET, MYO9A, ASXL2, MINK1, SLC46A3, PTGER4, VPS13A, SNX12, SNX16, NEDD4, KLK7, ANK2, TET1, MED12L, PTPRZ1, ITPRIPL2, ZC3H7B, CREBRF, PCDHA10, SLC33A1, DNAJC16, RNF24, BRD3, HLF, SF3B1, ALG3, ZBTB4, NCKAP1, MEF2A, TSPAN9, TRA2B, MYO5B, LMO3, XKR4, MTDH, SYNCRIP, PHIP, PTAR1, MKNK2, ARL4A, WDFY3, CDS1, DYNC1LI2, PDS5A, LEPROTL1

Column: EC-18-0329-s002.xlsx-OB_miRNA_targets-Unnamed_85
Caption: Supporting Data 1
Genes (1406): GOLGB1, MINDY3, SLC25A36, MAP7, RIF1, RB1CC1, E2F1, STARD8, PLSCR4, NCOA3, TGOLN2, MKKS, TET1, FXR1, SLC30A7, WDR64, CPNE8, LUZP1, ADAM10, FIBIN, BBX, MMS22L, DMRTA2, STX16, FBXL3, RBM34, INPP4A, CCNT2, CD69, TTF2, NCAM1, PTGFRN, CERS6, PCDH15, SCAI, CNOT6L, IGF2BP1, ULK1, PRDM6, LRP1B, TUSC3, USP24, UFSP2, ERBB4, SFT2D2, KLHL28, HMBOX1, ESR1, KIF26B, PIK3C3, ARHGAP5, LPP, FGD4, MSL1, STRBP, NTN1, SERF1B, AGFG1, PUDP, SEC22C, SIPA1L3, PKD2, ZNF724, SULF1, BAG2, FITM2, EXPH5, GGCX, C3orf38, GALNT4, NUP58, THBS2, RORB, AJAP1, IPO9, REST, SLC45A4, KDM3B, UBE3B, KMO, CABCOCO1, FJX1, NKIRAS1, RBSN, MAP4K5, EPHA4, USP46, AMMECR1, C9orf40, CSNK1G1, OSBPL5, PWWP3B, ZNF263, KMT2A, NLRP3, ATE1, SAMD5, PAPOLB, CELF2, SCN1A, EIF4E2, PDE4DIP, PCDHAC2, ZNF100, ELOVL6, SERTAD2, NTRK2, NEGR1, TOX3, RAB10, U2SURP, RABGAP1L, AGO1, NEMP2, PCDHAC1, TRIM66, SHPRH, ZBTB25, ZNF320, HDAC4, YTHDC1, LUC7L, NOL4, DNAJC21, BRAF, CAMK2N2, FBXO31, F3, FMNL3, RGL1, SOBP, MECP2, TTC31, ENTPD5, NDUFV3, CLEC4D, PABPC5, VASH2, FEM1B, TMEM213, RAB23, SPOPL, GRIN3A, SERP1, DIP2A, STK17B, USP12, FNDC3A, TIMM17A, AGGF1, PLAGL2, SMAD4, ST3GAL1, SAR1B, TMEFF2, RBM27, CROT, ATXN7, MED7, FAM177A1, KCNK10, NBEA, URI1, MBOAT2, CCSER2, DMP1, GALNT3, FGL2, TMEM100, DPH6, DPP4, RNF145, THAP6, GPC4, SPATA7, KCNH8, WEE1, CAPN7, PRKG1, PON2, SLC41A1, PXDN, TET3, RAPGEF4, FOXF1, PTGR2, XPNPEP3, INPP5F, PBRM1, ZDHHC1, LANCL3, ADGRB3, SLC11A1, ITCH, CDC37L1, LIMA1, ATP11A, GRM5, ZFYVE26, STK38, RPS15A, KIF5A, MOG, ARIH1, TNFRSF9, KPNA3, LGALSL, PPIG, EPX, WASF3, FIGN, ZNF543, NOL8, PSD, KCTD18, RBM28, TRIM3, DAB2, CTDSPL2, FOXJ2, CRY2, MAP3K2, RHOC, SMOC1, MMP24, BNC2, RSBN1, MORF4L1, HNRNPR, STARD4, TMEM168, FSD1L, MYLIP, THAP2, HPS5, PXYLP1, PTPRO, CSMD3, CCDC71L, CYP26B1, TXLNA, MYNN, SAV1, MARCHF7, ZFPM2, PGBD2, VPS53, OSR1, ZEB2, SLC16A9, ANKH, TRIM36, ZNF236, LMAN1, LRRC58, ZNF789, RPAP2, ARL4C, SMOC2, SCD5, FBXO28, ANKRD52, TNFAIP1, DNAJC27, ZBTB44, GAB1, VANGL1, RGMB, SLC16A12, NOTCH2, BCL11B, NEO1, KIAA1191, HYCC2, RXFP1, PCDHA5, MED13L, CCL1, DENND6A, AHNAK, ATXN1, SENP1, PAK3, ATG2B, PKIA, FAM169A, ASF1A, USP31, ABI2, PSMD12, GRIA1, ZNF566, PCDHA7, CNR1, CDCA7, IPO7, RASA1, UBE3C, TMEM38B, ATP2B1, C2CD4A, RSF1, HSPA8, ABL2, TPD52, GPR137C, GLO1, CORO2B, AFF2, AKAP11, HECW2, FRYL, FAM110C, BMAL2, USP32, MDM4, ATF2, SGMS1, COL9A1, TSC22D2, BRMS1L, ST8SIA2, YES1, RC3H2, FOSL2, ATP8B1, INTS6, MCUR1, KANSL1L, WFS1, REEP5, DDX5, MED17, MYO9A, PTAR1, IQSEC1, SLC30A1, ENPP5, SYNCRIP, KMT2E, SKIDA1, ACAP2, RNF6, TMEM64, PGBD5, SMIM14, PCDHA13, UFD1, ERICH3, KLHL20, ZNF512B, APPBP2, SLC25A27, LBH, ADAMTS9, RORA, FOXJ3, ELK3, RAB8B, MKNK2, CREB1, SNX21, HIPK2, F2RL3, HBP1, RGS7BP, SMARCA5, TXNDC15, KIAA0513, APCDD1, SLC24A5, PHC3, OARD1, RBBP6, LMOD3, ACER3, MTDH, ZBTB18, ELL2, FBXO41, B3GALT2, KRT23, ANO5, ZNF704, RSRP1, CEP126, EIF3M, ZRANB1, SNX9, CEP57, MIOS, LPXN, DCBLD2, FBXO43, DGKI, NFAT5, UBE3A, BICC1, PAG1, AQR, CAAP1, PCDHA10, VPS50, PTGER3, DGKH, SMIM7, CAPN15, AVL9, LRIG1, RETREG2, PANK3, TCF4, RNF150, SLC6A5, AFG1L, ARHGAP31, DERL2, GOLGA6L4, FAM120A, TMEM245, KCTD16, RAPGEF5, IPO8, TSG101, PGAP1, CRIM1, RASGRF2, PRR14L, SSH2, ZNF217, CITED2, RAP2C, EGLN1, PHLPP2, KIF3B, ACSL4, SS18L1, CCDC50, RAB31, PCDHA12, NPAT, PPP2R2A, SH2D5, ZNF618, ADAT2, OSM, RAPGEFL1, SQSTM1, INO80D, RO60, CCP110, SKI, ERC1, ZNFX1, HSPA4L, SPECC1, PLIN1, FRK, ZMYM2, ZNF239, SOS1, PRRG1, MED28, MAP3K20, LEPR, MAPK1IP1L, CTSA, LONP2, PTPN4, CHIC1, SFMBT1, NETO2, ANKFY1, WDR26, SSR1, BRD3, ALG3, RNF11, FAM9C, PDGFD, ZNF680, ZNF850, ZNF532, CDS1, PNPLA4, PDS5A, MTURN, ZNF148, PTDSS1, HECTD2, SPTLC2, TMEM170A, GBF1, IFIT5, REL, LEPROTL1, NAA25, PPP2CA, ATG7, NR4A3, MAML2, SMG1, ZBTB8B, LPGAT1, ANK2, CEP192, SET, VRK1, GABRA1, ARPP21, IQSEC2, PTGER4, SLC16A10, JAZF1, PPM1A, BCL2, AP1G1, SUCO, CMTR2, TSPAN9, PCDHA11, DPP8, TIA1, TTPAL, GNS, LSM8, BCL2L11, REV3L, HABP4, NEK9, POU2F1, TLCD4, DNAL1, ADAM22, PPP3R1, LHX9, SNX30, PCDHA3, SLC16A6, NCR3LG1, ARAP2, ASB4, SMAD3, DDHD1, TP53TG3D, MFAP3L, UBE2K, CAMTA1, ABHD2, PAM, MOSMO, METAP1, PCDHA6, ARHGEF10, RABEP1, TRAPPC14, DRAM2, CNTLN, USP21, DPYSL5, SLC24A2, USP33, B4GALT6, SHTN1, TRIM11, FNBP1L, EZH1, RAB30, KBTBD8, HTR2A, SEH1L, CPEB4, DORIP1, ZNF430, PPM1G, YPEL2, CCND2, EIF4E3, TMEM25, TMEM87A, PLS1, CXCL6, MAP3K1, MAPK9, DOCK5, PDGFRA, DEDD, CEBPZOS, NABP1, DPY19L4, FAM135A, SF3B1, WDR37, TMX3, NTNG1, FGF4, SORBS2, KCNB1, SELENOI, PRR27, TSHZ3, RIMS2, ZMAT3, TBC1D15, FBXO48, FIGNL1, PPP1R21, CREB5, SPRED1, ZBTB47, PAK5, ZNF484, MZT1, FOXP1, XRRA1, SPTBN1, ELOA, KIRREL1, RNF13, CYBRD1, GARS1, MEX3D, ADAM28, LDLR, SNTB2, WIPF2, FAM135B, TAOK1, IKZF4, MRGPRX3, TNRC6C, TMEM182, MICU3, STOX2, RFXAP, CARNMT1, GPR137B, PPP6R3, HLF, CFLAR, NFIB, PBLD, SIX1, MAN1A2, RND3, SOCS6, RBBP7, ZNF684, TMUB2, NXF1, PCDHA1, PLD5, UBE2J1, NTN4, C11orf87, DAAM1, UNKL, GAREM1, FOXL2, TRDN, DMTF1, ZMYND11, TMPRSS11B, KCNA1, PPARGC1B, GUCY1A2, HDX, PFN2, RPGRIP1L, UBXN2A, DESI2, ADARB1, NEFH, TIAM1, KLF11, CHD5, LDLRAD4, GAD2, MPV17L, C1orf21, ZBTB6, SAMD8, ANKRD17, DPYSL2, ATP12A, NRIP1, SRSF12, DENND5B, CLOCK, RRAGD, CADM2, TRPM3, NRIP3, ADAMTS4, RAB27B, UNC80, PHACTR4, UBE2W, GPR6, SAMTOR, NCOA1, ELK4, HOOK3, USP37, SRSF6, FRS2, STK33, RASGEF1A, FGD5, HNF4G, MYCN, SLC40A1, ZBTB37, CSDE1, MYO3B, SUGT1, FLT1, DUSP2, SHC4, EIF2S1, GRIN2B, DPYD, LYPD6, UTP25, SLC8A1, PBK, BRWD1, COMMD6, AGO3, DLGAP1, GOLM2, SOX4, KCNJ6, SLC35D1, CR1, PAFAH2, PPP1R1C, RAB5B, TMEM200C, KPNA5, MOSPD2, RIMKLA, NOSTRIN, F2RL2, ARHGEF11, GINM1, SRGAP1, CPEB3, EIF4E, USP53, NPL, SGTB, CDC42SE2, LRRC10, CYP2U1, ZBTB33, ZBTB9, LAMP3, CNOT12, TBCEL, CEP70, BAMBI, GOLGA7, CXCL14, CLIP4, NRBP1, DENND2A, PAQR3, RFX3, IPMK, SLC17A7, NEURL1B, CAMK2N1, POLR3G, RBL1, CAPN2, VPS13A, USF3, SDC2, TCF7L1, SNX12, ZNF738, WDR36, KLF10, ZFP91, ADSL, NFATC4, PHF6, LRCH1, APP, IKBIP, DCAF8, DYRK2, MOB1B, STRIP1, AGTR2, RPS6KA2, UNK, DNAJC10, KCNMB2, MYO5B, PLIN5, SNX16, UBE2D1, ZFHX4, ZBTB21, CCDC102B, AGFG2, HCN1, SESN3, LHX6, GIMAP8, PARP6, SLC7A11, XRN1, DGKE, ZC3H7B, OCLN, BTBD10, MICB, ZBTB41, TRIM71, EXT1, ZNF827, LMO3, METTL14, GAN, CCNG2, TENM4, C16orf89, DCUN1D1, MAP3K9, TMCC1, RRAS2, RASL11B, PTPRT, TRMT9B, RBMX, USP28, BPNT2, DDIAS, SPAG16, ELAVL1, DUSP8, SCN8A, ARL1, SFR1, CREBRF, PPP1R3B, JPT1, HIPK3, BCL2L2, COX8C, SYAP1, SLITRK3, CNKSR3, USP9X, GNB5, SPTLC1, FEM1C, TRIM59, MTMR3, OTULIN, RABGAP1, ACBD5, OSBPL2, PPARA, TRIP10, CCND1, VEZF1, ABAT, IFRD1, ZCCHC8, ARPP19, GIMAP1, MEGF9, CNGB3, RNF24, BNIP3L, CNOT6, NOX4, NR4A2, GPR63, NEK7, CEP43, NCEH1, GPCPD1, GSTM2, ARHGAP12, MASTL, TUSC2, FOXP2, PKD2L1, RASSF2, FBXL5, LCOR, BTBD9, SEMA7A, COA5, NPAS3, TRIM13, CLXN, GLIS3, OCRL, SIRT1, NUFIP2, IRF1, C2orf69, ACTR3, GJA1, NCOA7, ALX4, GMCL1, LMCD1, BTG3, FSTL1, ANKIB1, TIMP3, TOPORS, SKIL, HNRNPU, RSL1D1, BMPR2, DLGAP2, ZDHHC17, SRGAP3, LRRC20, MTO1, ARID4B, GIPC2, HS3ST5, SCN3A, NUTM2F, ST6GALNAC3, C18orf32, EIF4G3, DNAJB9, KIF5C, POPDC1, SINHCAF, KLF9, RNF2, API5, NR2C1, CCDC93, XKR4, PTPN3, NOL4L, PRKAR1A, RAB11FIP5, ERI1, TMEM154, QTMAN, BICRAL, CIT, VLDLR, POLQ, UBE2B, DDX46, GPR157, TP53INP1, PAX6, ZNF362, TET2, EIF5A2, UBE2D3, ZDHHC9, G3BP1, RPF2, HERC1, ACVR2A, ETV1, EPHA5, EFCAB14, CASP8, DRD1, MAP3K5, WNK3, TAOK3, TRIP11, PLXDC2, STBD1, NUCKS1, STAT3, MBD5, PDLIM5, PBX3, TNFRSF10B, STYX, LAPTM4A, CRK, PFKP, HAS2, NUP35, SMAD2, ABCA1, ERGIC2, PPP4R2, DYNLT5, TLE4, AKTIP, MKLN1, ZXDA, TEX15, KMT5B, ZNF367, CIP2A, CFAP68, TNRC6B, HDAC9, IL6ST, ZNF84, NAA30, MAGI3, SLC35F5, ESRRG, ERO1A, SLC33A1, LHX8, OR7D2, ZNF800, FRRS1L, AQP4, NR3C1, DNAJC16, BMP2K, BMP2, CAPRIN1, SLC35F3, SNX25, EPAS1, SGIP1, SKOR1, EPHA7, ELAVL2, TCF12, M6PR, AFG2B, YIPF4, STRIP2, PURA, VIL1, PSD3, H2BC15, CDK12, TRIM8, ARHGAP1, ROCK2, RAPH1, PLEKHA3, ATP7B, GMFB, EIF5B, GJA3, SLAIN2, C2CD2, GABPB1, JAK1, NUAK1, CTSS, CNN1, ZNF697, MALSU1, SLC22A23, PGM2L1, TMEM123, TTL, SH3GLB1, CNOT7, CDC40, RAB11A, FRMD4A, ATXN1L, LYSMD3, LRRD1, L3MBTL3, MOB1A, NEK10, RC3H1, MIDN, ZNF791, APPL1, ATL3, RACGAP1, FAM222B, MINK1, PRDM11, RNF128, KLHL2, TMEM127, GMEB1, PAFAH1B2, SLC46A3, CHRNA7, CHRM2, IGSF10, FBXO40, ZDHHC21, PKNOX1, MPZL2, PIWIL2, MEF2A, YOD1, TRA2B, ANKRD13C, PDZD11, SEMA5A, ZBTB38, SIK1, S1PR1, ZBTB7A, RNF217, TNKS2, PKHD1, SCN2A, VGLL3, CCNJ, FAM117A, TMEM192, MED12L, SOCS4, MTF1, UPF3A, SAMD12, ZNF207, CRYBG3, RLIM, CSRNP3, GRAMD1A, ZNF12, RAB22A, ETF1, KATNAL1, MCL1, RAB3B, MTFMT, FRMD4B, IRAK4, PURB, HMGA2, ARHGEF18, ABCG2, ZSCAN20, PPIP5K2, PARD6G, GPR158, SLC35E3, POU6F2, TRPS1, KCNE4, FAM199X, STXBP4, RUNX3, PRRG4, SP9, MAK16, PDCD1LG2, CDC5L, BTBD7, ZHX2, FYCO1, MFN2, NIBAN1, EEIG1, PAIP1, ACOT11, ASXL2, CC2D1A, EIF2AK2, APBB2, LRRC55, SHOC2, PPP1R15B, CD274, PTPRD, PSMA2, MEMO1, NHLRC3, EREG, ISM2, TMBIM6, RGMA, KMT2C, GLRA3, STC1, SMAD6, KIAA1143, DCUN1D3, TBC1D9, PTH, CXCL8, FAM241A, DYNC1LI2, MARCHF8, WDR4, KAT2B, UBXN7, NANOS1, PTGDR, SIK2, ATAD2, NEDD4L, HLA-DPA1, INSM1, ZFYVE9, RASA2, SPATS2, POU6F1, ZC3H12C, FICD, RAB11FIP1, RIMBP2, GREB1L, TMEM170B, CRIPT, SORL1, NPM1, TMEM106B, CSNK1A1, SLC4A7, WDR82, MRTFB, NCAPD2, HAPSTR1, GPD2, SNX3, MRPL20, WDFY3, MTPAP, PLAG1, CBX5, FAM53A, PRR15, CEP97, EMSY, FCHO2, NKX6-1, ANKRD50, PRR16, TP73, SEC23A, TNFRSF21, CHD9, UBE2Q2, RETREG3, PEAK1, PPP6C, ARMH3, ANXA4, PEX5L, E2F5, SAMD10, VKORC1L1, KCNK2, ERO1B, KLF3, EBF1, TBC1D20, ARMC8, RBM7, FBXO21, BNIP2, PRKAR2B, XIRP2, FBXO32, ZBTB4, KIF14, MGAT4A, SLC4A4, MYO1D, RBL2, RUFY2, OTUD4, KLHL15, RBM20, SLC44A5, H2AJ, BAHD1, REEP3, ATG16L1, RPP14, FAT4, FAM219B, SH3PXD2A, FRMD6, PHTF2, PHIP, ANP32E, RGS17, NFATC2IP, NHS, ORMDL3, TNRC6A, PCDHA2, DNM3, TRIM37, ADAMTSL5, NHLRC2, ZBTB43, ARHGAP26, MYT1L, CFAP92, ATP2B2, KCTD5, SAR1A, NCKAP1, SYT10, ITGB8, PCDHA8, HEG1, CFL2, ZNF506, TMEM167A, OTUD1, TRPV6, BRWD3, KLHL27, SDCCAG8, SLC2A4, SIKE1, ONECUT2, CMBL, SALL1, ZNF597, ZFP3, ZNF671, UXS1, PGP, SLC9A2, DACT3, POC1B-GALNT4, CNOT4, SSX2IP, RAD21, UEVLD, EGR2, RYBP, DOCK4, MAGT1, PRKAA2, MTERF4, TANC1, ALDH9A1, MED13, MKRN1, LY75, PTPDC1, AAK1, ARL4A, CAND1, UBR5, MAPK8, ARID4A, NAPEPLD, SNX8, AHCTF1, USP3, ITPRIPL2, GIT2, CACNA2D1, TTC39C, NPAS2, LUC7L3, PCDHA4, GNPAT, KLK7, USP6, NEDD4, FZD3, SERF1A, PLCH1, AUNIP, TMED8, GRIK4, CALD1, MMP2, FUBP1, HOMER2, RUNX1, USP44, AMER2, PAWR, PKN2, MAPRE3, KIF1B, CNTN3, ZC3H6, GOLGA1, PTPRZ1, CILK1, MAPK1, CNTNAP2, CAPRIN2, L3MBTL1, TGFBR2, JRKL, FASTK, MRTFA, PDPK1, RUBCN, STX7, SLC7A2, FURIN, OXR1, SACS, CENPQ

Column: EC-18-0329-s002.xlsx-OB_miRNA_targets-Unnamed_89
Caption: Supporting Data 1
Genes (288): EPHB4, STAT3, C18orf32, ZNF12, RPS15A, TMEM213, ZNF704, CAMTA1, SESN3, AGFG2, WDR82, SNX3, ARHGEF11, GGCX, HSPA8, ARHGAP26, SERTAD2, RASL11B, ARPP21, HECTD2, NEUROG2, BAG2, MTERF4, ZNF2, WDR36, RBM34, FOXP2, RAB8B, TUSC2, GABBR2, ZNF74, KPNA3, TBL1X, HIF1A, MAP3K1, SLC17A7, RFXAP, PDGFD, TEX15, CFAP92, DDX5, SRGAP1, EFCAB14, ZC3H7B, BMAL2, MMP2, TLE4, ST6GALNAC3, PRKAR2B, LMOD3, AFG2B, CRK, NEDD4L, CNOT9, CC2D1A, EIF2S1, FOXQ1, TET1, ZDHHC21, OSBPL5, CACUL1, FEM1C, PGM2L1, TMPRSS11A, ZBTB4, PEAK1, DENND4C, ETF1, PCDHA6, JOSD1, KCNJ8, TTF2, LMO3, SNX25, PKHD1, SERP1, PARP6, HBP1, IKZF4, DGKH, TMEM167A, NR4A3, SQSTM1, KLHL2, KMT5B, EPHA7, TET3, SERF1A, CAMK2N2, DORIP1, PRRG1, DOCK5, ETV1, ANKRD13C, KCNS2, CBX5, ORMDL3, ARL4C, TP53INP1, CARNMT1, ANGEL2, CPEB3, VPS50, MFAP3L, PTPRT, NIPA1, RAB11FIP5, CDC37L1, ACBD5, ARHGEF18, SS18L1, ARAP2, ZBTB7A, PAPOLB, SLC11A1, SLC22A23, NCOA7, SNX21, MAP3K9, BNIP2, TSHZ3, MRTFA, INPP5F, PEX5L, PCDHA2, CELF2, LUC7L3, RUNX1, USP9X, TAGAP, ZSCAN20, PTPDC1, GAB1, SOS1, RAB3B, M6PR, RGMB, CKAP2, ARHGEF10, ALX4, GUCY1A2, ADGRB3, EIF4A2, ABCG2, TGOLN2, FBXO43, CCND2, CCSER2, SAMD12, CREBRF, ZFYVE26, CDKN1A, SCN1A, FICD, SCN8A, SPAG16, ZNF532, PLEKHG1, DYNC1LI2, SLC24A2, ACOT11, HSPA4L, TNRC6B, CCDC71L, RNASE4, DRD1, TENM4, YES1, ANKRD17, CDC40, SLC41A1, GPR63, AHCTF1, MAP3K5, SORT1, DPF3, SYNCRIP, GOLGB1, DMP1, MKNK2, USP6, JPT1, FAT4, LHX8, PCDHA3, ULK1, STX7, SCN2A, PKN2, PHLPP2, PFN2, TSPAN9, HEG1, PPP3CA, RSBN1, ST8SIA2, PRR15, LYSMD3, GABPB1, ARL4A, SLC7A2, PTPN3, BTBD9, OR7D2, HABP4, SPATA7, NCAPD2, OGA, CIC, PRRG4, GMEB1, EGR2, SIK2, ZXDA, FMNL3, PDE8A, PIAS2, NEK10, METAP1, PPP2R2A, RAB27B, RNF6, TBC1D15, NTRK2, GPCPD1, TXNIP, SLC6A5, PTGER4, NBL1, FCHO2, SPTLC1, MINDY2, PCDHA4, ZNF148, ABI2, DENND5B, C2orf69, LHX6, ZBTB44, KCNH8, UBE2W, TMEM123, NTNG1, CERS6, PAFAH2, PKD2, TTL, ZDHHC9, CHIC1, SHANK2, SRCIN1, FAM47E-STBD1, TAOK1, VPS26A, TBC1D9, ITCH, CNOT7, HMGB3, SALL1, ARMC8, ZNFX1, TRIM11, WDR64, MAPRE3, DIP2A, ROCK2, AVL9, QTMAN, PON2, DCBLD2, ATL3, SLC7A11, EIF4G2, CAPN15, RASSF2, BCL11B, SENP1, CXCL14, UBE2Q2, NEK9, GAD2, STARD8, WDR35, MFN2, AGTPBP1, PGBD5, ZNF263, ENPP5

Column: EC-18-0329-s002.xlsx-OB_miRNA_targets-Unnamed_90
Caption: Supporting Data 1
Genes (283): WDR64, METAP1, NEDD4L, DDX5, SLC41A1, NEK10, TET1, PHLPP2, NCOA7, CACUL1, NTRK2, FAT4, WDR82, HBP1, LMO3, PDE8A, NEK9, ZBTB7A, GPCPD1, SAMD12, PEAK1, UBE2W, STAT3, MAP3K5, RGMB, ZBTB4, TAGAP, SLC22A23, PAPOLB, ZC3H7B, ARHGEF11, M6PR, MAPRE3, AGFG2, WDR36, ZNF12, ZFYVE26, TBL1X, KCNJ8, ANKRD13C, TSPAN9, PARP6, EFCAB14, RASL11B, SLC7A2, AGTPBP1, SIK2, RBM34, TMEM213, BNIP2, KCNS2, CKAP2, ARL4A, PPP2R2A, NEUROG2, CCDC71L, BTBD9, ETV1, RAB8B, MFN2, HIF1A, DIP2A, ZDHHC21, ZNF263, SORT1, ATL3, CCSER2, CBX5, RNF6, JPT1, NCAPD2, SCN1A, HEG1, CDC37L1, RPS15A, SLC6A5, CDKN1A, JOSD1, HECTD2, PTPRT, PKD2, WDR35, ARHGAP26, RAB11FIP5, FOXP2, DCBLD2, TUSC2, ZDHHC9, ZNFX1, VPS26A, PGBD5, GAD2, C2orf69, ABI2, SPTLC1, ENPP5, LUC7L3, PTPDC1, LMOD3, LHX8, DYNC1LI2, MKNK2, ULK1, SPATA7, GABPB1, ZNF704, ARAP2, DPF3, CHIC1, SPAG16, CIC, AVL9, CC2D1A, PCDHA4, CXCL14, BAG2, PKN2, ADGRB3, CAPN15, PIAS2, OR7D2, DENND4C, SRGAP1, TMPRSS11A, EIF4A2, ZNF532, DORIP1, MINDY2, DOCK5, NR4A3, SLC17A7, SERP1, MTERF4, EIF4G2, HABP4, CNOT7, TGOLN2, EIF2S1, CERS6, SLC7A11, VPS50, BMAL2, TBC1D15, ARHGEF10, ST8SIA2, PPP3CA, EPHA7, GMEB1, STBD1, DENND5B, TET3, QTMAN, TMEM167A, KLHL2, PLEKHG1, ETF1, MFAP3L, ZNF148, CRK, IKZF4, DRD1, TTF2, ZXDA, DGKH, RFXAP, KCNH8, FICD, GGCX, SNX21, GOLGB1, SNX3, USP9X, TENM4, ZBTB44, MMP2, FEM1C, GABBR2, ANKRD17, ACBD5, PCDHA3, SESN3, ARMC8, MRTFA, GUCY1A2, CNOT9, CARNMT1, CFAP92, SERTAD2, ITCH, SERF1A, KMT5B, STARD8, LYSMD3, RASSF2, SOS1, BCL11B, SALL1, PAFAH2, KPNA3, YES1, SYNCRIP, GAB1, SNX25, TAOK1, PDGFD, FBXO43, ABCG2, SS18L1, ZNF74, TTL, TLE4, SENP1, RUNX1, MAP3K1, SLC24A2, UBE2Q2, ANGEL2, RAB27B, TSHZ3, SHANK2, CAMTA1, PEX5L, EGR2, CELF2, FCHO2, HMGB3, ARPP21, PRR15, DMP1, FOXQ1, TRIM11, SCN2A, PKHD1, CAMK2N2, PRKAR2B, INPP5F, C18orf32, NTNG1, ZSCAN20, TNRC6B, SCN8A, SLC11A1, PCDHA6, ROCK2, CDC40, PCDHA2, CPEB3, CCND2, TMEM123, ARL4C, ACOT11, ORMDL3, EPHB4, AFG2B, NIPA1, CREBRF, PRRG1, HSPA4L, PRRG4, TBC1D9, AHCTF1, RAB3B, ST6GALNAC3, TEX15, ALX4, HSPA8, SQSTM1, USP6, PON2, STX7, ARHGEF18, LHX6, PFN2, FMNL3, PTPN3, PGM2L1, MAP3K9, OGA, OSBPL5, TP53INP1, PTGER4, RSBN1, GPR63
